Paper: PMC9255740
Source: Rummagene, which extracts columns of genes from supplementary tables. Genes are given as human symbols even where the study used another organism, and not in the table's order.

Column: pntd.0010485.s010.xlsx-Figure_7-Unnamed_1
Caption: **S1 Data**  The numerical data used in all figures.(XLSX)  Click here for additional data file
Genes (8): TNF CXCL2 IL22 CCL3 CCL2 CXCL1 IL17A IL6
